Paper: PMC10320951
Source: Rummagene, which extracts columns of genes from supplementary tables. Genes are given as human symbols even where the study used another organism, and not in the table's order.

Column: 40364_2023_492_MOESM1_ESM.docx-5-GeneName
Caption: The demographic data of the 254 HCC patients are presented in Table **S1**  Additional file 1: Figure S1. Survival curve indicating the effect of the HCC treatment approach on patient survival
Genes (18): H1-2, H2AC8, H2AC21, H2BC5, H2AC20, H2BC21, H1-1, MACROH2A1, H1-6, MACROH2A2, H4C3, CENPA, H4C4, H3C1, H1-4, H1-8, H4C1, H2AC4

Column: 40364_2023_492_MOESM1_ESM.docx-8-ensembl_gene_id
Caption: The demographic data of the 254 HCC patients are presented in Table **S1**  Additional file 1: Figure S1. Survival curve indicating the effect of the HCC treatment approach on patient survival
Genes (121): MGAM2, LYZ, ZSWIM5, HMGA2, GPR142, ASPDH, ALX1, SLC5A10, TCF23, RIPPLY2, FBXO27, GABRG2, CYP17A1, FGD2, GAD1, GXYLT2, ANKS1B, GMCL2, C18orf54, LY6E, TKTL1, IL1RAPL2, MYBPHL, ASIC1, FOXL2NB, CEACAM3, ZIC5, MACIR, RGS20, HAS1, MCMDC2, TMEM278, DTX1, SIX1, PZP, TMEM74, SERPINE1, PKP3, SLC16A9, CHGA, KRT20, RUMY3, TFPI2, ZIC2, IFITM10, DLGAP5, PKIA, PVALB, CCNE1, DMBT1, PCDHB2, HOXB13, EPS8L3, TTLL6, CXCR1, SPP1, MEFV, RFX6, CLDN18, PTGS2, POLQ, ZNF679, FPR2, RASL12, CA12, H2AC11, POTEG, PAX6, TRIM71, CYP2B6, NLRP12, SIGLEC7, FOXS1, ADAP1, HOXA10, LOC647264, GREB1L, XIRP2, EIF5A2, SACK1E, PCDHB3, FDCSP, TMEM182, ORC6, OTX1, TLCD3B, NPDC1, PCDHB8, HJURP, ABCG4, STK39, PKDREJ, NKX2-2, PLAG1, FOXI2, HOXA11, NXF3, APOA1, C2CD4C, CSF3R, MAPK15, AHDC1, ADRA2B, OLR1, ADIRF, SMPD3, C12orf75, KLK11, CDH17, IGF2BP3, PPBP, CCNA2, ASB15, SPINK5, TRIM40, EBF2, MYBPC1, POTEH, SI, DEFA1, MUC6

Column: 40364_2023_492_MOESM1_ESM.docx-8-Gene_name; 40364_2023_492_MOESM1_ESM.docx-10-Gene_name; 40364_2023_492_MOESM1_ESM.docx-11-Gene_name
Caption: The demographic data of the 254 HCC patients are presented in Table **S1**  Additional file 1: Figure S1. Survival curve indicating the effect of the HCC treatment approach on patient survival
Genes (120): MUC6, SLC16A9, FGD2, NXF3, C12orf75, PPBP, ABCG4, GAD1, PCDHB8, ADRA2B, RFX6, RIPPLY2, CA12, CCNA2, CDH17, ASB15, KLK11, PCDHB3, PAX6, ADAP1, GPR142, PKIA, SPP1, EPS8L3, C2CD4C, ALX1, PCDHB2, TMEM74, LY6E, ZIC5, HAS1, CCNE1, IL1RAPL2, POTEG, STK39, ZNF679, APOA1, EIF5A2, DTX1, MYBPHL, CEACAM3, MEFV, OLR1, HMGA2, RGS20, H2AC11, TRIM40, TKTL1, GMCL2, TTLL6, HOXA10, IFITM10, PKP3, SIGLEC7, EBF2, FOXL2NB, POTEH, CXCR1, AHDC1, PVALB, DLGAP5, LYZ, SIX1, GREB1L, OTX1, CSF3R, ORC6, NKX2-2, ASPDH, HJURP, MAPK15, XIRP2, SACK1E, TLCD3B, PZP, ZSWIM5, MCMDC2, GABRG2, DMBT1, POLQ, NPDC1, KRT20, TMEM278, FOXS1, PKDREJ, MYBPC1, MGAM2, TCF23, TFPI2, RASL12, IGF2BP3, ASIC1, SERPINE1, MACIR, HOXA11, SPINK5, ANKS1B, SMPD3, CLDN18, CYP2B6, RUMY3, FPR2, DEFA1, ADIRF, NLRP12, FBXO27, CYP17A1, HOXB13, PTGS2, FOXI2, GXYLT2, FDCSP, TRIM71, PLAG1, SI, CHGA, ZIC2, SLC5A10, TMEM182, C18orf54

Column: 40364_2023_492_MOESM1_ESM.docx-14-Gene_name; 40364_2023_492_MOESM1_ESM.docx-14-Gene_ID
Caption: The demographic data of the 254 HCC patients are presented in Table **S1**  Additional file 1: Figure S1. Survival curve indicating the effect of the HCC treatment approach on patient survival
Genes (141): GRINA, ARPC5, ATAD2B, PIGH, VPS13A, RRP7A, FAM20A, TEF, UBE2V1, KCMF1, MPST, DNAJB12, NR2C2, FSTL1, ATR, CCDC121, RSL1D1, AGAP4, SLC39A3, EPB41L5, MAP4K3, HSD3B7, EFCAB13, SMAD1, PARK7, NBN, PWWP3A, DNHD1, DYM, LRPAP1, NABP1, REPIN1, AFF4, GNS, PDLIM3, DIPK2A, TCP11L2, CLPTM1, SCYL2, FRMD4B, MAF, NARF, FOXN3, AIRIM, TRAPPC12, EIF5A, SVIP, SPPL2B, HSPA12B, EFCAB12, IDI1, RAB7A, ARMC10, RPL22, ZBTB7A, DAPK1, IRF3, UBAC2, SREBF1, SSBP1, DSTN, LETMD1, TRIM25, RND1, ETFRF1, AHCYL2, PITPNM1, CES1, ABCC5, CD59, SIN3A, ANXA6, LDHA, UBC, SLC25A1, H3-3A, DLG1, SENP8, SRP9, SNX17, ZMAT1, FXR2, CCNI, VPS29, L3MBTL1, CERS2, HNRNPL, C17orf75, TTC6, DHRSX, GGA1, AHCYL1, ALDH5A1, CALCOCO2, COL4A2, NOLC1, EGLN1, TC2N, HMGCR, EEF2K, PHF3, SRSF5, TPGS2, ZNF428, CDK13, CYB5R1, INTS8, ZMYM2, COA4, ZNF717, BRD7, MCM8, UBA1, TMEM250, N4BP2L1, PTDSS2, ZBED8, FGG, CCDC88A, MIOS, MAP3K12, EIF1, RSRP1, WDR12, CCNL2, STRIP1, CUL4A, NDUFA9, FHIT, VEZF1, CHERP, BRPF1, EIF2AK3, MXRA7, CFLAR, ING1, NFIB, DNM2, ASMTL, TNFSF4, PPP1R13L
